Paper: PMC3963026
Source: Rummagene, which extracts columns of genes from supplementary tables. Genes are given as human symbols even where the study used another organism, and not in the table's order.

Column: v1.xml-Table_3-Unnamed_1
Genes (68): PPP2R5C, POLG, ERCC6L2, SMC5, EYA1, SMG1, ABL1, RAD21, AATF, OGG1, BRCC3, RAD50, TDP2, HIPK2, TTC5, CDC14B, CUL4B, TP63, MSH2, POLK, MUS81, MCTS1, GADD45G, NSMCE1, RAD51B, CSNK1E, REV1, LIG4, CCNH, BCCIP, EYA2, FBXO31, UNG, MSH3, TIMELESS, SHPRH, CIB1, CASP3, ATM, BABAM1, SLK, TAF9, IFI16, MORF4L1, MLH1, MRPS11, CRY2, MSH5, PPP1R15A, BTG2, GTF2H5, MAP3K20, FZR1, XPA, SP100, ALKBH8, XIAP, USP3, DYRK2, APEX1, USP10, GTF2H1, IKBKG, LYN, GEN1, SETX, PRMT6, MEN1
